Paper: PMC12302807
Source: Rummagene, which extracts columns of genes from supplementary tables. Genes are given as human symbols even where the study used another organism, and not in the table's order.

Column: main.nxml-Table_5-Experimental_groups; main.nxml-Table_7-Experimental_groups; main.nxml-Table_8-Experimental_groups; main.nxml-Table_9-Experimental_groups
Genes (5): BAG6, C6orf47, CLIC1, GPANK1, PRB3
